Paper: PMC10825117
Source: Rummagene, which extracts columns of genes from supplementary tables. Genes are given as human symbols even where the study used another organism, and not in the table's order.

Column: 41467_2024_45240_MOESM4_ESM.xlsx-Figure_5-Figure_5B; 41467_2024_45240_MOESM4_ESM.xlsx-Figure_6-Figure_6B; 41467_2024_45240_MOESM4_ESM.xlsx-Figure_S9-Figure_S9
Genes (29): PDCD1, CCR7, FCGR3A, CXCL13, HAVCR2, SELL, SLC4A10, TOX, GNG4, GZMB, TCF7, CRTAM, LMNA, LEF1, CCL4, GZMA, KLRG1, PRF1, CXCR6, GZMK, LAG3, FGFBP2, CTLA4, GNLY, XCL1, S1PR1, KLRB1, XCL2, IL7R

Column: 41467_2024_45240_MOESM4_ESM.xlsx-Figure_S8-Figure_S8B
Genes (53): GALNT2, CXCR6, S1PR1, SELL, FLNA, GZMK, LEF1, CCL4, ALOX5AP, GPR65, RAB29, SESN3, FCGR3A, CD55, NKG7, CCL20, AHI1, TCF7, IL7R, CXCL13, ANXA1, GZMB, CST7, S100A10, C1orf21, AQP3, TMEM123, IL4I1, ACP5, CMC1, XCL1, DPP4, CRTAM, GZMH, XCL2, LTB, CA2, CD63, KLRD1, REL, HAVCR2, CCR7, GNG4, LAG3, CEBPD, FOSB, PRF1, S1PR5, NMB, FGFBP2, TNFRSF9, CCR6, DUSP4
